Paper: PMC6431191 (part 5 of 5)
Source: Rummagene, which extracts columns of genes from supplementary tables. Genes are given as human symbols even where the study used another organism, and not in the table's order.

Column: pnas.1716314116.sd09.xlsx-Cervix-related-HGNC_Ensembl_ID_supplied_by_Ensembl
Genes (215): AADAT ABCA3 ABHD2 ABR ACAT1 ACVR2A ADAMTS14 ADAMTSL1 AKAP17A ALPL ANKRD12 ANKRD33B ANKRD55 ARHGAP23 ASCL4 ATCAY ATP9A BCAP29 BCOR BPIFC BRWD3 C11orf65 C12orf75 CAAP1 CBL CCDC15 CCDC66 CCDC81 CCND2 CCNL1 CD34 CDH13 CHD2 CHL1 CHSY3 CLEC2B CLK4 COL23A1 COPS7B CPB1 CPQ CSMD1 CSMD2 CTDSPL CTNNA3 CTSO CTTNBP2 CUL5 DBX2 DDX60L DEFA5 DHCR24 DHX36 DIAPH2 DMD DOCK1 DORIP1 EBF1 EGFLAM EIF5 ELMO1 EPHB1 EPHB2 ERC1 ESR1 ESRRB FAAP100 FARP2 FERMT2 FGF4 FHIP1A FHOD3 FRMD4A FUT9 FXN GALR3 GCAT GCH1 GCNT1 GLI3 GLUL GLYR1 GNPAT GOLPH3 GRIK3 GSC2 GXYLT1 HDAC9 HDLBP HNMT HORMAD2 IGSF21 IL5RA JAKMIP3 KCNE4 KCNIP1 KCNJ12 KCNK6 KCNN2 KIAA0825 KIAA1217 KIF1A LAMA1 LAMA4 LILRA1 LRRC28 LRRTM4 LSM3 LTA4H LYPD2 MACROD2 MAP3K5 MARK1 MDH1B ME3 MEIS2 MGMT MICAL3 MIMS1 MLLT1 MMEL1 MR1 MTA3 MTPN MYDGF MYO5B NAP1L4 NARS2 NAV3 NBEA NCF2 NELL2 NPAT NR3C1 NRXN3 NTNG1 NUP133 OPLAH ORC4 PABPC1L PAGE1 PAK5 PARD3 PCED1B PDCD6IP PDE4DIP PDGFC PPHLN1 PPL PRDM4 PRIM2 PRKDC PRLR PRRT3 PSMB6 PTPN14 PTPRD QTMAN RAB30 RAB6A RASGRF2 RASSF2 RBFOX1 RBFOX2 RHOH RHOT2 RNF213 RPF2 RPH3AL RUNX1 RYR2 SCLT1 SDC3 SDK2 SEMA3A SETBP1 SGCZ SH3BP5 SI SLC1A6 SLC5A1 SLIT1 SMG7 SNX19 SOAT1 SPATA16 SRGAP2 STAT4 SUN1 SUPT3H SYK SYNPR TAFAZZIN TBCK TBX2 TEAD1 TENT5D TET2 TG TLCD3A TMEM135 TNRC6B TPD52 TPTE TRIM43 TRPC4 TSLIG1 TTC7B VAV3 VEPH1 WSCD1 ZNF254 ZNF438 ZNF841 ZW10

Column: pnas.1716314116.sd10.xlsx-EPTB-nearestGeneSymbol
Genes (237): ABCC2 ACVR2A ADAT1 ADCY3 ADGRF1 ADGRV1 AGRP ALAS1 ALDH1A3 ALKAL2 ANKS1A ANXA3 AP2A2 ARHGAP26 ARHGAP31 ARHGEF18 ARHGEF3 ASB8 ATP8A2 AUTS2 BIK BNIP3L BRAF BRD3 CABLES1 CAMK2G CAMKMT CAMSAP3 CASZ1 CBFA2T2 CCDC177 CD44 CD58 CD9 CDKL5 CELSR3 CEP120 CEP41 CH25H CHD2 CHLSN CHRM3 CLU CMC1 CMSS1 COA8 COG8 COMT COPG1 COPS8 CPEB3 CPO CREB1 CREBBP CRIM1 CROCC CRTC3 CRYL1 CTNNBIP1 DAG1 DHX29 DNAH14 DNAJB12 DNMT3A DOT1L DTX1 DYRK1A ERC1 ERI2 ERRFI1 ESR1 FAM110B FAM180B FAM20C FBXL18 FBXW11 FCGRT FCRLB FGR FOXK2 FTSJ3 GCLM GINS3 GLI2 GLS GNA12 GPD2 GPSM2 GSK3B HDHD5 HIVEP3 HK1 HM13 HMBOX1 HOXB3 HSD17B2 HSPG2 HTR3A HTRA1 ICE2 IFFO1 IGF2BP2 IL33R INSIG1 IRAK2 ITPK1 KAT6B KCNAB2 KLHL18 LCP2 LDLRAD2 LIPC LMTK3 LPIN2 LRRC27 LVRN LY86 LYZL2 MAD1L1 MAML3 MAN1C1 MCCC1 MCUR1 MEF2C MGRN1 MTHFD1L MYBPHL MYOM2 MYT1L NADK NCOA2 NCOR2 NDRG1 NFKBIA NNAT NOL3 NOS3 NPHP4 NRG3 OGDH PAX8 PCSK5 PDXDC1 PEX5 PFKFB3 PGS1 PHYHIP PIGV PITRM1 PLAUR PLD1 POLR2C PRDX1 PREP PRKAR1A PRKAR1B PRMT3 PUF60 QDPR QTGAL RAB11FIP1 RAD51B RASA3 RB1 RBFOX2 RBPJ RBPMS RETREG1 RGMA RPS6KA2 RPTOR RUFY1 RUNX2 S100P SBNO2 SCRIB SF3B1 SFMBT2 SGK1 SHC1 SIK3 SLC25A25 SLC37A1 SLC38A10 SLC39A13 SMG6 SMIM3 SNTB1 SORL1 SPAG9 ST3GAL1 STARD3 STAT5A STAT5B STC2 SUCNR1 SUGCT SULT1C2 TASL TBC1D16 TBC1D24 TFDP1 TGFA TK2 TMEM167B TMEM239 TPRG1 TRAK1 TRAPPC12 TRIM16 TRIM2 TRPC4AP UBE3A UBE3C UCK2 ULK4 UNC119B VAV2 VCAM1 VGLL4 VPS18 VSIG10 WNK1 WWTR1 XPNPEP1 XXYLT1 XYLT1 ZBTB16 ZFAND2A ZHX2 ZMIZ1 ZNF519 ZNF598 ZNF608 ZNF827 ZNHIT1 ZW10

Column: pnas.1716314116.sd10.xlsx-VEPTB-nearestGeneSymbol
Genes (685): ABCC2 ABCC5 ABHD2 ABL1 ACTL6A ACTR1A ACVR2A ADAM19 ADAT1 ADCY9 ADGRF1 ADGRF5 ADHFE1 ADNP ADORA3 ADTRP AEBP2 AFF1 AFG2A AGO1 AGPAT5 AGRP ALAS1 ALDH1A3 ALDH3A1 ALDH4A1 ALKAL2 AMACR AMBRA1 AMPD3 ANKAR ANKFY1 ANKRD28 ANKRD29 ANKS1A ANO6 ANTXR1 AOAH AP1M1 AP2A2 AP4S1 APC ARAP1 AREG ARFIP1 ARHGAP10 ARHGAP18 ARHGAP31 ARHGEF1 ARHGEF10 ARHGEF3 ARID3A ARK2N ARL9 ARMC9 ARSB ART4 ASB8 ASGR2 ASRGL1 ATF7IP ATP5F1A ATP8A2 AUH B4GALT5 BAHCC1 BCL2L15 BCO1 BCO2 BDH1 BIRC3 BMP10 BNIP3L BOD1 BRAF BRD1 BTLA C11orf91 C15orf61 C1QTNF3 C1orf216 C2 C3orf52 C5orf63 C7orf33 CABLES1 CACNA1C CALCRL CAMK2G CAMKMT CAMSAP3 CASZ1 CBFA2T2 CCDC112 CCDC12 CCDC141 CCDC150 CCDC43 CCDC8 CCDC88C CCDC92 CCDC9B CCNY CCR3 CD109 CD34 CD38 CD44 CD59 CD63 CD9 CDH1 CDH23 CDH9 CDK5RAP1 CDK6 CDKL5 CDKN2AIP CEACAM3 CECR2 CELSR3 CEP41 CFAP119 CHD7 CHKA CHLSN CHMP4C CITED4 CLEC12A CLEC7A CMC1 CMIP CMSS1 CNOT4 COG3 COG8 COL23A1 COL8A2 COPG1 CPEB3 CPO CPQ CPSF3 CREB1 CRIM1 CRY2 CRYL1 CSGALNACT1 CSNK2A1 CST7 CTBP2 CTF1 CTNNBIP1 CUEDC1 CUL1 CUX1 CYRIA CYSTM1 DAG1 DCTN2 DENND4A DEPDC7 DHRS9 DHX29 DLGAP1 DNAJB12 DNMT3A DOCK5 DOCK7 DOK1 DPH5 DPYD DPYSL2 DRC9 DRG1 DSTYK DTX1 DUSP10 DYRK1A ECRG4 EFR3B EIF3A EIF4E3 ELL2 EMC1 EMC8 ENDOU ENPP2 EPB41 EPC2 EPCAM ERI2 ERICH1 ERMARD ERRFI1 ETV6 EXT1 F2RL1 F3 FAM110B FAM171A1 FAM180B FAM193B FBLN7 FBP1 FBRSL1 FBXL18 FBXL5 FBXW11 FCAMR FCER2 FCGRT FFAR3 FGD2 FGD4 FGR FLI1 FNDC3B FOXK1 FOXK2 FOXN3 FTCDNL1 FTO FTSJ3 FZD6 GALNT3 GAPVD1 GCLM GFI1 GGT1 GINS3 GLS GMDS GNA12 GP1BA GPD2 GPN3 GPR179 GPSM2 GPX3 GRB7 GRK2 GSAP GSE1 GSK3B GSN GTPBP1 GXYLT2 HAPLN4 HAUS2 HDAC4 HDHD5 HEATR5A HIPK3 HIVEP3 HM13 HMBOX1 HMGCL HNRNPUL1 HOXB3 HPCAL1 HS1BP3 HSD17B12 HSD17B2 HSPG2 HTR3A HTRA1 IBA57 ICE2 ID2 IFFO1 IFNGR1 IGF2BP2 IL10 IL1RAP INPP5A IQGAP2 IRAK2 ITGA2B ITGA6 ITIH1 ITPKB JADE3 JARID2 KAT6B KCNA6 KCNAB2 KCTD12 KCTD6 KDM2B KIAA0319L KIF13B KIF21B KIF5C KLF13 KLF5 KLF7 KLHL18 KPNA1 LAPTM4A LARP4B LATS2 LCN2 LCP2 LDB2 LDLRAD2 LGALS12 LGALSL LIPM LMO7 LMTK3 LPCAT1 LPGAT1 LPIN1 LRCH2 LRP5 LRRC20 LRRC47 LRRFIP1 LRRN4 LSM12 LTBP1 LY86 LYPD8 LYZL2 LYZL4 MAB21L3 MACC1 MACROH2A1 MAD1L1 MAD2L1BP MAML2 MAML3 MAP1LC3A MARVELD2 MAST4 MBNL1 MCCC1 MCPH1 MCU MCUR1 MED12L MEF2C METRNL METTL22 MFSD6 MGAT5 MGRN1 MIPEP MKNK1 MKS1 MMP14 MPO MPP7 MPRIP MRM3 MSI2 MTHFD1L MYB MYBPHL MYCT1 MYEOV MYOF MYOM2 MYOZ3 MYT1L NAA15 NADK NADK2 NAV3 NCK2 NCOA2 NCOR2 NDEL1 NDRG1 NECAP1 NEDD4 NET1 NFIC NFKBIA NFRKB NLK NNAT NOL3 NOP10 NOS3 NPC1 NPHP4 NPTX1 NRP2 NUCKS1 NUP93 OGDH OGFOD3 OLA1 OLFM4 OSBPL10 P2RY2 P4HB PACC1 PARG PARP15 PCGF3 PCSK1 PCSK5 PCSK6 PDE8B PDHA1 PDXDC1 PEX5 PFKFB3 PGD PGLYRP2 PGS1 PHAF1 PHYHIP PI4KB PIGV PIK3R5 PIK3R6 PIP4P1 PITRM1 PKP2 PLAC8 PLAGL1 PLAUR PLCH1 PLD1 PLGRKT PLTP PMFBP1 POLD2 POLR2C POP1 POR POU2F1 PPM1B PPP2R2B PPP4R2 PRDM1 PRDM15 PRDM16 PRDX1 PREP PREX2 PRKAG2 PRKAR1A PRKAR1B PRKCD PRKCZ PRKD3 PRPSAP1 PRSS57 PTPRE PUF60 PWWP2B PXN PXT1 PXYLP1 PYURF QDPR QTGAL RAB11FIP1 RAB11FIP3 RAB31 RAB5C RAD51B RAI1 RALB RAP1B RAPGEF3 RASA3 RASGEF1C RASSF9 RB1 RBBP9 RBFOX2 RBL2 RBPJ RBPMS RCC1 RDX REEP4 RETREG1 RFNG RFX7 RHOU RIBC2 RMDN2 RNASE10 RNASE9 RNASEH2B ROPN1L ROR1 RPN1 RPS6KA1 RPS6KA2 RPTOR RRM2B RSPRY1 RUFY1 RUNX2 RXRA S100A12 S100A7A S100P SAMD13 SAMD4A SBNO2 SC5D SCFD2 SCRIB SDCCAG8 SEL1L3 SEMA5A SENP6 SERINC5 SERPINB6 SERPING1 SESN3 SESTD1 SF3B1 SFXN4 SGK1 SGMS2 SH3RF3 SHC1 SHPRH SIPA1L1 SIRPA SLC16A1 SLC25A24 SLC25A30 SLC25A42 SLC26A8 SLC37A1 SLC38A10 SLC39A10 SLC39A13 SLC40A1 SLC45A4 SLC5A6 SLC7A7 SLC7A8 SMCO4 SMG6 SMIM14 SMIM3 SMPD3 SNTB1 SNX27 SNX29 SORCS3 SORL1 SOX12 SPAG4 SPAG9 SPIDR SPN SPRED1 SPRED2 SPTB SRBD1 SRC SRCAP ST3GAL2 STARD3 STARD6 STAT5A STAT5B STC2 STK40 STX8 SUCLA2 SUCNR1 SWSAP1 SYNPO SYPL1 SYT16 TACC3 TAF1B TAF4 TANC1 TARS1 TBC1D14 TBC1D31 TBCD TBL1X TBL1XR1 TBX19 TCERG1 TCF12 TENT5C TEX44 TFDP1 TIMP2 TM4SF5 TMEM120B TMEM132E TMEM154 TMEM167B TMEM239 TMEM33 TMEM44 TNFAIP6 TNFRSF10C TNK2 TNR TNS3 TOGARAM2 TOM1L2 TOP1MT TOX TP53RK TPRA1 TPRG1 TRA2B TRAF2 TRAK1 TRAPPC12 TRAPPC9 TRIB2 TRIM11 TRIM16 TRIM2 TRIO TRIP4 TRPC4AP TSGA13 TSPAN9 TUBB1 TYMP UAP1 UBAC2 UBE2H UBE2W UBE3A UBE3C UBR4 UBTF UCK2 ULK4 UNC119B UQCR11 USP10 USP12 USP3 USP47 USP49 USP8 VAV2 VCAM1 VGLL4 VPS18 VPS28 VPS53 VSIG10 WDFY2 WDR20 WDR25 WDR27 WDR43 WNK1 WWTR1 XPNPEP1 XXYLT1 XYLT1 ZBED11 ZBTB14 ZBTB16 ZBTB38 ZBTB8A ZC3H7A ZFR ZFYVE26 ZHX2 ZNF337 ZNF519 ZNF608 ZNF703 ZNF821 ZNF827 ZNF83 ZNHIT1 ZZEF1

Column: pnas.1716314116.sd10.xlsx-IDIOPATHIC_PTB-nearestGeneSymbol
Genes (9): CHLSN COA8 CRTC1 LPIN2 PIGV PSMD7 RTN4RL1 TASL WNT3A

Column: pnas.1716314116.sd12.xlsx-VEPTB_Candidate_Genes-ALPL
Genes (67): ASGR2 B4GALT5 CCBE1 CD163 CD38 CEACAM3 CFAP119 CIMAP2 CLEC7A COL8A2 CSGALNACT1 CUEDC1 DOCK5 FAM110B FBP1 FBXL5 FFAR3 FGD4 FGR FNDC3B FOXK2 GRB10 HDAC4 HTR3A HTRA1 ID3 IFNGR1 IL10 KCNJ12 KCNJ18 KLF7 MACC1 MAFB MAML3 MKNK1 MSI2 NAV3 PFKFB3 PGD PGS1 PIN4 PLAGL1 POR PPEF1 PRKCD PTPRE PXN QTGAL RAB31 RALB RBPJ RHOU S100A12 SBF2 SBNO2 SIRPA SLC22A15 SLC26A8 SORL1 ST6GALNAC3 STAT5B TBC1D14 TIMP2 TNFRSF10C TNR TRAPPC9 VAV2

Column: pnas.1716314116.sd12.xlsx-Random_Genes-ACSL4
Genes (64): ADCYAP1 ANXA5 APOB ARSL ASTN2 ATP8A2 BST1 C1orf54 CARD14 CBLB CCDC30 CLCN4 CLSTN1 CNTNAP3B CUX1 CX3CR1 DIP2C DPF3 ETV3 F11 FAM89A FBXO31 FOXI2 GDF2 GNAS GPRIN1 GRIA3 GRM7 GSN H4C13 HOXB8 ITM2A KCTD1 KDR LITAF LMO3 MATN4 MEST MS4A3 OR2B11 OSCAR PALLD PCDHB10 PLEKHA4 PPP1R13L PRKAR1B RAB19 RAB20 RDH10 ROPN1B RUSC2 SCAI SCCPDH SLC34A2 SOD2 SRCIN1 STX1A TNS3 TONSL UQCRFS1 ZBTB20 ZC3H18 ZFP37 ZNF519
